Paper: PMC7262774
Source: Rummagene, which extracts columns of genes from supplementary tables. Genes are given as human symbols even where the study used another organism, and not in the table's order.

Column: 12864_2020_Article_6688.nxml--PRDM8
Caption: strategies for prediction of novel imprinted genes. Examples include sequence or epigenetic features [52, 5**3**]  Examination of several predicted human imprinted genes with respect to candidate ICRs observed in density-plotsGLI3FASTKHOXA4HOXA11EVX1LIN28BMAGi2
Genes (6): MYH7B SQSTM1 TJP2 DYNC2I1 MAN2C1 CDK2AP1

Column: 12864_2020_Article_6688.nxml--MGAT4B
Genes (7): FUCA2 CITED2 VAX1 SAMD5 IMPDH1 ZBTB2 ESYT2

Column: 12864_2020_Article_6688.nxml--Neighboring_transcripts
Genes (6): HOXA4 HOXA11 LIN28B EVX1 GLI3 FASTK
